Paper: PMC3129443
Source: Rummagene, which extracts columns of genes from supplementary tables. Genes are given as human symbols even where the study used another organism, and not in the table's order.

Column: v1.xml-Table_1-Gene_Region
Genes (7): OCA2 KCNE1 HNF1A CETP PPP1R3B MMEL1 SNCA
